Paper: PMC9574000
Gene lists read by software from the paper's tables and supplementary files (Rummagene). Names were converted to human gene symbols, whatever the organism studied; row order is not kept.

Column: Table1.DOCX-1-Gene_name
Caption: Click here for additional data file
Genes (13): MYO15A, MATN1, PLCH2, SMCO3, HSPA1A, FOXN1, CASR, PMP22, MAG, JUNB, RBM3, SCN2A, SGSM1

Column: Table1.DOCX-5-Gene_name
Caption: Click here for additional data file
Genes (14): PEG10, NOXO1, FAIM2, SMCO3, CRYAB, AGO1, IKBKB, IL17F, IL20, MDH1B, PRLHR, HSPA1A, MSS51, GLMN

Column: Table1.DOCX-9-Gene_name
Caption: Click here for additional data file
Genes (12): TBCC, UBAC1, SYT6, RAB3A, NID2, PTPRS, SELENOI, MYH1, EWSR1, PLCB4, TAF1, LUM

Column: Table1.DOCX-13-Gene_name; Table1.DOCX-18-proteomics
Caption: Click here for additional data file
Genes (11): H2AX, MYH13, SYN3, DENR, HMGB1, HSPA1A, PPIL2, ZMPSTE24, WDR35, SAR1B, ATP6V0A1

Column: Table1.DOCX-17-proteomics
Caption: Click here for additional data file
Genes (13): EWSR1, UBAC1, HSPA1A, SYT6, MYH1, TAF1, LUM, SELENOI, TBCC, RAB3A, PLCB4, PTPRS, NID2
